Source: Rummagene, which extracts columns of genes from supplementary tables. Genes are given as human symbols even where the study used another organism, and not in the table's order.

Genes (11): PRSS16, HERC1, H4C12, ZSCAN9, H2BC12, MICB, PSORS1C1, UEVLD, H4C13, RTP4, IER3
Column: mmc5.xlsx-S5-Unnamed_1
Caption: spanning 15 genes and 22 expression panels (p < 0.05/27,540 or 1.82 × 10−6; **Table S5**)  Table S5. Results summary, including the resulting TWAS, conditional analysis and TWAS fine-mapping, before and after adjusting the McLaren study using the intercept-GC method, related to Figure 2A

Paper: PMC9403347
